Paper: PMC9512703
Source: Rummagene, which extracts columns of genes from supplementary tables. Genes are given as human symbols even where the study used another organism, and not in the table's order.

Column: 41589_2022_1062_MOESM17_ESM.xlsx-ED_Fig_1H-gene_name
Genes (179): ADARB1, BMS1, BOP1, C1D, CHD7, CIRBP, DCAF13, DDX21, DDX27, DDX28, DDX47, DDX5, DDX51, DDX52, DDX56, DHX33, DHX37, DHX9, DIMT1, DKC1, ELAVL1, ESRP2, EXOSC1, EXOSC10, EXOSC3, EXOSC4, EXOSC5, EXOSC6, EXOSC7, EXOSC8, EXOSC9, FBL, FCF1, FMR1, FTSJ3, FYTTD1, GAR1, GEMIN4, GNL3, GRSF1, GTPBP4, HEATR1, HNRNPA0, HNRNPA2B1, HNRNPAB, HNRNPC, HNRNPR, HNRNPU, IGF2BP1, IGF2BP2, IGF2BP3, ILF3, IMP3, IMP4, ISG20L2, KHSRP, KRR1, LARP1, LAS1L, LYAR, MACROH2A1, MECP2, MPHOSPH10, MPHOSPH6, MRM1, MRPL18, MRPL20, MYH10, NAT10, NCBP2, NCBP3, NGRN, NHP2, NIFK, NOC4L, NOL11, NOL6, NOL8, NOL9, NOLC1, NOP10, NOP14, NOP56, NOP58, NPM3, NSA2, NUCLEOLIN, NUDT16L1, NVL, NXF1, PABPC1, PDCD11, PELP1, PES1, PRPF31, PUM2, PURB, PWP1, RBM4, RBMX, RCL1, REXO4, RNPS1, RPF1, RPF2, RPL11, RPL14, RPL23A, RPL26, RPL27, RPL3, RPL30, RPL35A, RPL37, RPL5, RPL7, RPL8, RPL9, RPS11, RPS13, RPS14, RPS15, RPS16, RPS17, RPS18, RPS19, RPS2, RPS24, RPS26, RPS28, RPS3, RPS3A, RPS4X, RPS5, RPS6, RPS7, RPS9, RRP15, RRP36, RRP7A, RRP8, RRP9, RRS1, RSL1D1, SENP3, SERBP1, SF3B6, SLX9, SNRPC, SNU13, SRSF1, SRSF3, SRSF4, TBL3, TEX10, TFB1M, TRA2B, TRMT112, UPF3B, USP36, UTP11, UTP14A, UTP15, UTP18, UTP20, UTP23, UTP3, UTP4, UTP6, WDR12, WDR18, WDR3, WDR36, WDR43, WDR46, WDR74, WDR75, XRN2, YBX3

Column: 41589_2022_1062_MOESM10_ESM.xlsx-Fig_2B_2E-F-gene_name; 41589_2022_1062_MOESM10_ESM.xlsx-Fig_2C-gene_name; 41589_2022_1062_MOESM21_ESM.xlsx-ED_Fig_3B_and_3D-gene_name; 41589_2022_1062_MOESM21_ESM.xlsx-ED_Fig_3B_panel2_and_3E-gene_name; 41589_2022_1062_MOESM4_ESM.xlsx-solubility-gene_name; and 1 more
Caption: To identify phosphorylation patterns specific to distinct protein subpools, we combined solubility profiling with phosphoproteomics1**3**  Differential solubility of phosphopeptides
Genes (1190): AAK1, AATF, ABCC1, ABCC4, ABCF1, ABI1, ABLIM1, ACACA, ACAP2, ACBD5, ACIN1, ACLY, ACSS2, ADAM9, ADAR, ADARB2, ADCY9, ADD1, ADD3, ADNP, AEBP2, AFAP1, AFDN, AFF4, AGFG1, AHCTF1, AHNAK, AHNAK2, AIFM1, AKAP11, AKAP13, AKAP17A, AKAP8, AKT1S1, ALKBH5, AMPD2, ANAPC1, ANAPC2, ANAPC4, ANKRD17, ANKRD26, ANKS1A, ANLN, ANP32A, ANP32B, AP3B1, AP3D1, APC, APIP, APTX, ARAF, ARFGAP1, ARFGEF2, ARGLU1, ARHGAP1, ARHGAP12, ARHGAP18, ARHGAP21, ARHGAP35, ARHGEF11, ARHGEF16, ARHGEF17, ARHGEF2, ARID1A, ARID4B, ARL6IP4, ASPH, ATAD1, ATAD5, ATP11A, ATP11C, ATP2B1, ATP6V0A2, ATP7A, ATRX, ATXN2, ATXN2L, BABAM1, BAG3, BAP1, BAZ1A, BAZ1B, BAZ2A, BBX, BCKDK, BCL7C, BCLAF1, BICD2, BIN1, BIRC6, BLOC1S3, BMP2K, BMS1, BOD1L1, BPTF, BRAF, BRAP, BRD1, BRD2, BRD4, BRD9, BSG, BUD13, BYSL, BZW2, C19orf33, C1orf35, C5AR1, CACTIN, CAD, CAMK2G, CANX, CAP2, CARD14, CARHSP1, CARMIL1, CASKIN2, CAST, CAV1, CAVIN1, CAVIN3, CBX3, CBX5, CCAR1, CCAR2, CCDC137, CCDC6, CCDC86, CCDC88A, CCDC97, CCNH, CCNK, CCNL1, CCPG1, CCT2, CD2AP, CDC23, CDC42BPB, CDC42EP1, CDC42EP4, CDC5L, CDC6, CDK1, CDK12, CDK13, CDK7, CDK9, CDKN2AIP, CDYL, CELF1, CENPC, CENPF, CEP131, CEP170, CEP350, CEP55, CERS2, CFL1, CGN, CHAF1A, CHAF1B, CHAMP1, CHCHD3, CHD1, CHD2, CHD3, CHD4, CHD7, CHD8, CHEK2, CHERP, CHML, CIRBP, CKAP2, CLASP1, CLASP2, CLCN7, CLINT1, CLIP1, CLK3, CLN3, CMTR1, CNOT12, COBLL1, COG3, COIL, CPD, CPSF2, CPSF7, CRTC3, CSNK1D, CSNK1E, CSRP1, CSTF3, CTNNA1, CTNNBL1, CTNND1, CTPS1, CTPS2, CTR9, CTTN, CTTNBP2NL, CUL4B, CUX1, CWC22, CXCR4, CXXC1, DAP, DAXX, DBN1, DBR1, DCAF1, DDB2, DDR2, DDX17, DDX20, DDX21, DDX23, DDX24, DDX39B, DDX3X, DDX41, DDX42, DDX46, DDX50, DDX54, DDX55, DDX59, DEK, DENND2B, DENND4C, DHX16, DHX34, DHX57, DIDO1, DIP2B, DKC1, DLG1, DLG5, DLGAP5, DMD, DNAJB6, DNAJC1, DNAJC17, DNAJC2, DNAJC6, DNMBP, DNTTIP2, DOCK7, DOP1B, DPYSL2, DROSHA, DSN1, DSP, DST, DTL, DUS3L, DUT, DVL2, DYNC1H1, DYNC1LI1, DYRK1A, ECE1, EDC3, EDC4, EEF1B2, EEF1D, EEF2, EEF2K, EGFR, EHBP1L1, EHMT2, EIF1AD, EIF2A, EIF2AK1, EIF2AK3, EIF2S2, EIF3A, EIF3B, EIF3G, EIF3J, EIF4B, EIF4ENIF1, EIF4G1, EIF4G2, EIF5, EIF5B, ELAC2, ELOA, EMD, EME1, EML2, EML3, EML4, EP400, EPB41, EPB41L1, EPB41L2, EPHA2, EPPK1, EPRS1, EPS8L2, ERBIN, ERC1, ERCC6, ERF, ERMP1, ESF1, ESS2, ESYT2, EZH2, FAF1, FAM177A1, FAM91A1, FARP1, FBXO38, FCHO2, FIP1L1, FKBP15, FLII, FLNA, FLNB, FMNL1, FMNL2, FNBP1, FNBP1L, FNBP4, FNDC3A, FOSL2, FOXK1, FOXK2, FRYL, FTH1, FTSJ3, FUNDC2, FXR1, FXR2, FYN, FZD6, G3BP1, G3BP2, GABARAPL2, GABPA, GAPVD1, GAS2L1, GATAD2A, GATAD2B, GBF1, GCFC2, GFPT1, GFPT2, GIGYF2, GIT1, GIT2, GLYR1, GMDS, GNAS, GNL1, GOLGA1, GOLGA3, GOLGA4, GPALPP1, GPAM, GPATCH4, GPATCH8, GPHN, GPN1, GPS1, GRAMD1A, GRIPAP1, GRWD1, GSE1, GTF2F1, GTF2F2, GTF2I, GTF3A, GTF3C1, GTF3C2, GTPBP1, GTPBP4, GYS1, H1-10, H1-2, H1-4, H1-5, HACD3, HDAC1, HDAC2, HDGF, HDGFL2, HDLBP, HECTD1, HELLS, HERC1, HERC2, HEXIM1, HIRIP3, HLTF, HMGA1, HMGCS1, HMGN1, HNRNPA1, HNRNPA2B1, HNRNPA3, HNRNPAB, HNRNPC, HNRNPD, HNRNPH1, HNRNPK, HNRNPL, HNRNPM, HNRNPU, HNRNPUL2, HSF1, HSP90AA1, HSP90AB1, HSPB1, HTATSF1, HTT, HUWE1, IBTK, ICE1, IFI16, IFRD2, IGF2BP2, IGF2BP3, IGF2R, IL1RAP, IL6ST, ILF3, INCENP, INF2, ING5, INTS10, INTS3, IRF2BP2, IRF2BPL, IRS2, ISCU, ITPR1, ITPR3, ITPRID2, IVNS1ABP, IWS1, JADE3, JMJD1C, JMY, JPH1, JUNB, JUND, KAT5, KAT7, KCMF1, KCTD15, KDM1A, KDM2A, KDM3B, KHDRBS1, KIAA0319L, KIAA1143, KIAA1671, KIDINS220, KIF1B, KIF1C, KIF21A, KIF23, KIF4A, KIRREL1, KLC2, KLHDC4, KMT2A, KNOP1, KPNA3, KRI1, KTN1, L3MBTL2, LARP1, LARP4B, LARP7, LASP1, LBR, LEMD2, LEMD3, LEO1, LGALSL, LIG1, LIMA1, LIMCH1, LLGL2, LMBRD2, LMNA, LMNB1, LMNB2, LMO7, LRRC47, LRRFIP1, LRRFIP2, LRWD1, LSM11, LSM14A, LSM14B, LSR, LTV1, LUC7L, LUC7L2, LUC7L3, LYAR, LYSMD2, MAGEA1, MAGED2, MAP1S, MAP2K2, MAP3K2, MAP4, MAP4K4, MAP7, MAP7D1, MAPK1, MAPK14, MAPK3, MAPRE1, MARK2, MATR3, MCM2, MCM3, MCM3AP, MCM4, MCTP2, MDC1, MEAK7, MED1, MED14, MEF2D, MEPCE, MET, MFAP1, MFF, MICAL3, MICALL1, MID1, MIDEAS, MIEF1, MIER1, MISP, MKI67, MLH1, MLLT1, MLLT3, MON1B, MORC2, MPHOSPH10, MPHOSPH6, MPHOSPH8, MPST, MRE11, MSH6, MST1R, MTA2, MTCL2, MTDH, MTFR1, MTM1, MTMR1, MTMR2, MTRR, MYBBP1A, MYCBP2, MYH10, MYH9, MYO18A, MYO1C, MYO1E, MYPN, NAA10, NAA15, NAB2, NAP1L4, NAV1, NBAS, NBR1, NCAPG, NCAPH, NCBP1, NCBP3, NCK1, NCOA4, NCOA5, NCOA7, NCOR1, NCOR2, NDC1, NDRG1, NDRG3, NDUFV3, NEDD4L, NEK7, NELFE, NFATC2IP, NFIA, NFIC, NFRKB, NGRN, NHERF1, NHS, NHSL1, NIBAN1, NIBAN2, NIFK, NIPBL, NKAP, NKRF, NKTR, NMD3, NMNAT1, NMT1, NOC2L, NOL8, NOLC1, NOM1, NOP14, NOP2, NOP56, NOP58, NOS1AP, NOSIP, NOTCH2, NPM1, NPR3, NRDC, NSD2, NSMCE4A, NSRP1, NSUN2, NUCKS1, NUCLEOLIN, NUDC, NUFIP2, NUMA1, NUMB, NUP107, NUP133, NUP153, NUP160, NUP188, NUP205, NUP210, NUP214, NUP35, NUP93, NUP98, NVL, OBI1, OGFR, OSBP, OSBPL11, OSBPL1A, OSBPL3, OSBPL8, OSTF1, OTUD7B, OTULINL, OXSR1, PA2G4, PACS1, PACSIN2, PACSIN3, PAK2, PAK4, PALLD, PALM, PALM2AKAP2, PAPOLA, PARD3, PARG, PARN, PARVA, PAXBP1, PBRM1, PBXIP1, PCBP1, PCBP2, PCDH1, PCDH17, PCF11, PCIF1, PCM1, PCNA, PCYT1A, PDAP1, PDCD11, PDCD4, PDE3A, PDE4D, PDHA1, PDLIM5, PDS5B, PDXDC1, PDZD8, PFKFB2, PGM1, PGRMC1, PHC3, PHF10, PHF14, PHF3, PHF6, PHIP, PHKA2, PHLDB1, PHLDB2, PI4K2A, PI4KB, PIK3C2A, PKM, PKN2, PKP2, PKP3, PKP4, PLA2G4A, PLCL2, PLEC, PML, PNISR, PNN, PNPLA6, PODXL, POLA1, POLA2, POLD3, POLR1A, POLR1D, POLR1F, POLR2A, POLR3C, POLR3E, POM121C, PPAN, PPFIA1, PPFIBP1, PPHLN1, PPID, PPIG, PPIL4, PPIP5K2, PPP1R12A, PPP1R18, PPP1R2, PPP1R7, PPP2R5D, PPP2R5E, PPP6R3, PRCC, PRKAA1, PRKAR1B, PRKAR2A, PRKCD, PRKRA, PROSER2, PRP4K, PRPF3, PRPF31, PRPF38A, PRPF38B, PRPF40A, PRPF6, PRPSAP2, PRRC2A, PRRC2B, PRRC2C, PSEN1, PSIP1, PSMA3, PSMA5, PSMF1, PTBP1, PTBP3, PTDSS1, PTGES3, PTK2, PTMA, PTMS, PTPN1, PTPN12, PTPN2, PTPRF, PVR, PWP1, RAB11FIP1, RAB42, RAB8A, RAB9A, RABEP1, RABGAP1, RABGEF1, RACGAP1, RAD18, RAD23B, RAD54L2, RAD9A, RAI14, RALGAPA1, RALGPS2, RALY, RANBP10, RANBP2, RANBP3, RANBP9, RANGAP1, RAPH1, RAVER1, RB1CC1, RBBP6, RBBP7, RBM10, RBM12, RBM12B, RBM14, RBM15, RBM15B, RBM17, RBM25, RBM26, RBM33, RBM34, RBM39, RBM5, RBM6, RBM8A, RBMX, RBSN, RCC1, RCC2, RCOR3, RECQL5, RELCH, REPS1, RETREG3, RFC1, RHBDF2, RIC8A, RIC8B, RICTOR, RIF1, RIOK1, RIOK2, RIPOR1, RNF113A, RNF169, RNF20, ROCK1, ROCK2, RPA1, RPL15, RPL18A, RPL22L1, RPL23A, RPL27A, RPL30, RPL37, RPLP0, RPLP2, RPRD2, RPS2, RPS27, RPS28, RPS29, RPS6, RPS6KA1, RPS6KA3, RPS6KA4, RPS6KB1, RPS7, RPS9, RPTOR, RRAGC, RREB1, RRP15, RRP1B, RRP8, RRP9, RSF1, RSL1D1, RSRC1, RSRC2, RTF1, RTN4, SACK1D, SACK1H, SAFB, SAMHD1, SAP30BP, SART3, SBNO1, SCAF1, SCAF11, SCAMP3, SCAP, SCML2, SCRIB, SDAD1, SDE2, SEC16A, SEC61B, SEC62, SENP3, SENP6, SERBP1, SERINC1, SET, SETD1A, SETD2, SETX, SF1, SF3A1, SF3A3, SF3B1, SF3B2, SFSWAP, SGTA, SH2D4A, SH3GL1, SH3PXD2A, SHC1, SHCBP1, SHTN1, SIPA1, SIPA1L2, SIRT1, SLC12A4, SLC16A3, SLC16A6, SLC20A1, SLC25A46, SLC26A6, SLC38A1, SLC38A2, SLC39A10, SLC39A6, SLC39A7, SLC4A2, SLC4A7, SLC7A6OS, SLCO4A1, SLK, SLTM, SMAD5, SMARCA2, SMARCA4, SMARCAD1, SMARCC1, SMARCC2, SMC3, SMC4, SMG1, SMIM13, SND1, SNIP1, SNRNP200, SNRNP70, SNTB1, SNTB2, SNW1, SNX8, SON, SORBS2, SORBS3, SP100, SPAG9, SPATS2, SPDL1, SPECC1, SPECC1L, SPEN, SPIRE1, SPTBN1, SQSTM1, SREK1, SRGAP2, SRP72, SRPK1, SRPK2, SRRM1, SRRM2, SRRT, SRSF1, SRSF10, SRSF11, SRSF2, SRSF4, SRSF6, SRSF7, SRSF8, SRSF9, SSB, SSR3, SSRP1, STAG2, STAU2, STIM1, STIP1, STK10, STK11IP, STK26, STMN1, STRAP, STT3B, STX12, STX4, STX7, SUDS3, SUFU, SUN2, SUPT6H, SURF2, SUZ12, SVIL, SYAP1, SYDE1, SYMPK, SYNE2, SYNGR2, SYNPO, SYNRG, TACC2, TAF15, TAF2, TAF6L, TANC2, TAOK3, TARS1, TASOR, TASOR2, TAX1BP1, TBC1D10B, TBC1D4, TCF20, TCOF1, TCP1, TELO2, TEX2, TEX264, TFG, TFIP11, TFRC, TGOLN2, THOC2, THOC5, THRAP3, THUMPD1, TIMELESS, TJP1, TJP2, TJP3, TLE3, TMEM11, TMEM192, TMEM201, TMEM209, TMEM230, TMEM245, TMF1, TMPO, TNIP1, TNS3, TOMM70, TOP2A, TOP2B, TOPBP1, TOR1AIP1, TOX4, TP53BP1, TPD52L2, TPR, TPX2, TRA2A, TRA2B, TRAF2, TRAF7, TRIM24, TRIM28, TRIM33, TRIM56, TRIP10, TRIP12, TSC2, TSR3, TSSC4, TTC28, TTC4, TTF1, TTLL12, TXLNA, U2AF2, U2SURP, UBA1, UBAP2L, UBE2O, UBE2Z, UBR4, UBR5, UBTF, UBXN7, UCK2, UFL1, UHRF1, UIMC1, UNK, UPF1, UPF3B, USP10, USP15, USP24, USP32, USP34, USP36, USP39, USP47, USP8, USP9X, UTP14A, UTP18, UTP3, UTRN, VAMP4, VANGL1, VAV2, VCL, VCPIP1, VIM, VPS13C, VPS13D, VPS50, WAC, WAPL, WBP11, WBP4, WDHD1, WDR33, WDR43, WDR44, WDR55, WDR75, WEE1, WIZ, WNK1, WRAP53, WTAP, WWOX, WWP2, XPC, XPO6, XPR1, XRCC1, XRCC4, XRN2, YBX1, YBX3, YEATS2, YLPM1, YTHDC1, YTHDC2, ZBTB21, ZC3H11A, ZC3H13, ZC3H15, ZC3H18, ZC3H4, ZC3H7B, ZC3H8, ZC3HAV1, ZC3HC1, ZDHHC5, ZFAND3, ZFC3H1, ZFR, ZFYVE19, ZKSCAN8, ZMYM4, ZMYND11, ZMYND8, ZNF106, ZNF318, ZNF638, ZNF687, ZNF740, ZNF768, ZNF800, ZNHIT6, ZRANB2, ZZEF1

Column: 41589_2022_1062_MOESM23_ESM.xlsx-ED_Fig_5B-gene_name
Genes (247): AATF, ABLIM1, ACIN1, ADARB2, ADNP, AHCTF1, AKAP17A, ATAD5, ATRX, BAZ1A, BAZ1B, BCLAF1, BMS1, BRD1, BUD13, CBX5, CCDC86, CCPG1, CDC5L, CENPC, CEP131, CHAF1B, CHAMP1, CHD1, CHD2, CHD3, CHD7, CIRBP, CKAP2, COIL, CWC22, DDR2, DDX20, DDX21, DDX24, DDX41, DDX50, DDX54, DDX55, DKC1, DNTTIP2, DSP, EHMT2, EMD, EME1, ESF1, EZH2, FTSJ3, FXR2, FYN, G3BP1, GLYR1, GRWD1, GTPBP4, HMGA1, HMGN1, HNRNPA1, HNRNPA2B1, HNRNPA3, HNRNPC, HNRNPD, HNRNPK, HNRNPL, HNRNPU, HNRNPUL2, ICE1, IGF2BP2, IGF2BP3, ILF3, INCENP, ING5, JADE3, KAT7, KDM2A, KIAA1671, KIDINS220, KIF23, KMT2A, KNOP1, LARP4B, LEMD2, LIMA1, LMNA, LMNB1, LRRFIP2, LSR, LYAR, MAP7, MAP7D1, MATR3, MDC1, MFAP1, MISP, MKI67, MPHOSPH10, MPHOSPH8, MTDH, MYBBP1A, MYCBP2, MYH9, MYO18A, NCBP3, NCOA5, NGRN, NIFK, NIPBL, NKAP, NKRF, NKTR, NOC2L, NOL8, NOLC1, NOM1, NOP14, NOP2, NOP56, NOP58, NOTCH2, NPM1, NUCKS1, NUCLEOLIN, NUFIP2, NUMA1, NUP133, NUP153, NVL, PALM, PALM2AKAP2, PBRM1, PDCD11, PHC3, PHF14, PHIP, PKP2, PKP4, PLEC, PNN, PPAN, PPHLN1, PPIG, PPP1R18, PRKRA, PRPF3, PRPF38A, PSIP1, PWP1, RACGAP1, RAI14, RALY, RBBP6, RBM12B, RBM14, RBM15B, RBM34, RBMX, RFC1, RHBDF2, RIC8A, RNF169, RPL22L1, RPL23A, RPL27A, RPL37, RPS6, RPS7, RREB1, RRP15, RRP1B, RRP8, RRP9, RSF1, RSL1D1, SACK1H, SAFB, SCAF1, SDAD1, SENP3, SERBP1, SF3B1, SIPA1L2, SLTM, SMC3, SNIP1, SNW1, SON, SP100, SPATS2, SPEN, SPTBN1, SQSTM1, SRPK1, SRPK2, SRSF1, SRSF10, SRSF4, SRSF6, SRSF7, SRSF9, SSRP1, STAU2, SUN2, SUZ12, SVIL, SYNE2, SYNPO, TAF15, TCF20, THRAP3, TMEM201, TNIP1, TOP2A, TOP2B, TPX2, TRA2A, TRA2B, TRIM24, TRIP12, TTF1, UBTF, UPF3B, USP10, USP36, UTP14A, UTP18, VIM, WBP4, WDR43, WDR75, WIZ, WWP2, XPC, XRN2, YBX1, YBX3, YTHDC1, YTHDC2, ZC3H11A, ZC3H18, ZC3H8, ZC3HAV1, ZFC3H1, ZFR, ZMYND11, ZNF106, ZNF740, ZNF768, ZNF800

Column: 41589_2022_1062_MOESM23_ESM.xlsx-ED_Fig_5C-F-gene_name; 41589_2022_1062_MOESM11_ESM.xlsx-Fig_3A-F-gene_name
Genes (276): AATF, ABLIM1, ACIN1, ADAR, ADNP, AHCTF1, AKAP17A, ATAD5, ATP6V0A2, ATRX, BAZ1A, BAZ1B, BAZ2A, BCLAF1, BMS1, BRD1, BUD13, C1orf35, CAV1, CBX5, CCDC86, CCPG1, CDC5L, CDYL, CENPC, CEP131, CHAF1A, CHAF1B, CHAMP1, CHD1, CHD2, CHD3, CHD7, CIRBP, CKAP2, COIL, CWC22, DBN1, DDR2, DDX20, DDX21, DDX24, DDX41, DDX50, DDX54, DDX55, DKC1, DNTTIP2, DSP, EMD, EME1, ESF1, EZH2, FMNL2, FTH1, FTSJ3, FXR2, FYN, G3BP1, GLYR1, GPATCH4, GRWD1, GTPBP4, HMGA1, HMGN1, HNRNPA1, HNRNPA2B1, HNRNPA3, HNRNPC, HNRNPD, HNRNPK, HNRNPL, HNRNPM, HNRNPU, HNRNPUL2, ICE1, IGF2BP2, IGF2BP3, ILF3, INCENP, ING5, ITPR3, JADE3, KAT7, KDM2A, KIAA1671, KIDINS220, KIF23, KMT2A, KNOP1, KRI1, LARP1, LARP4B, LEMD2, LIMA1, LMNA, LMNB1, LMNB2, LMO7, LRRFIP2, LSR, LYAR, MAP7, MAP7D1, MATR3, MDC1, MFAP1, MISP, MKI67, MPHOSPH10, MPHOSPH6, MPHOSPH8, MTDH, MYBBP1A, MYH9, MYO18A, NBR1, NCOA5, NGRN, NIFK, NIPBL, NKAP, NKRF, NKTR, NOC2L, NOL8, NOLC1, NOM1, NOP14, NOP2, NOP56, NOP58, NOTCH2, NPM1, NUCKS1, NUCLEOLIN, NUFIP2, NUMA1, NUP107, NUP133, NUP153, NVL, PALM, PALM2AKAP2, PBRM1, PDCD11, PHC3, PHF14, PIK3C2A, PKP2, PKP4, PLEC, PNN, POM121C, PPAN, PPHLN1, PPIG, PPP1R18, PRKRA, PRPF3, PRPF31, PRPF38A, PRPF6, PSIP1, PTBP1, PTBP3, PWP1, RACGAP1, RAI14, RALY, RBBP6, RBM12B, RBM14, RBM15B, RBM34, RBMX, RFC1, RHBDF2, RIC8A, RNF169, RPL18A, RPL22L1, RPL23A, RPL30, RPL37, RPS2, RPS28, RPS29, RPS6, RPS7, RPS9, RREB1, RRP15, RRP1B, RRP8, RRP9, RSF1, RSL1D1, SACK1H, SAFB, SCAF1, SDAD1, SENP3, SERBP1, SF3B1, SIPA1L2, SLC20A1, SLTM, SMC3, SNIP1, SNW1, SON, SP100, SPATS2, SPEN, SPTBN1, SQSTM1, SRPK1, SRPK2, SRSF1, SRSF10, SRSF4, SRSF6, SRSF7, SRSF8, SRSF9, SSRP1, STAU2, SUN2, SUZ12, SVIL, SYNE2, SYNPO, TAF15, TAX1BP1, TCF20, THRAP3, TMEM201, TNIP1, TOP2A, TOP2B, TPD52L2, TPX2, TRA2A, TRA2B, TRIM24, TRIP12, TTF1, UBTF, UPF1, UPF3B, USP10, USP36, UTP14A, UTP18, VIM, WBP4, WDR43, WDR75, WIZ, XPC, XRN2, YBX1, YBX3, YTHDC1, YTHDC2, ZC3H11A, ZC3H18, ZC3HAV1, ZFC3H1, ZFR, ZMYND11, ZNF106, ZNF740, ZNF768, ZNF800

Column: 41589_2022_1062_MOESM8_ESM.xlsx-Fig_1D-gene_name
Genes (7): COIL, DDX1, FBL, HNRNPA1, NOP56, NPM1, PRPF6

Column: 41589_2022_1062_MOESM5_ESM.xlsx-psite_classification-gene_name
Caption: had higher solubility than the unmodified protein (Fig. 2e and Supplementary Data 3 and **4**)  Classification of phosphosites based on solubility and the RNA-bound fraction
Genes (1139): AAK1, AATF, ABCC1, ABCC4, ABCF1, ABI1, ABLIM1, ACACA, ACAP2, ACBD5, ACIN1, ACLY, ACSS2, ADAM9, ADAR, ADARB2, ADCY9, ADD1, ADD3, ADNP, AEBP2, AFAP1, AFF4, AGFG1, AHCTF1, AHNAK, AHNAK2, AIFM1, AKAP11, AKAP13, AKAP17A, AKAP8, AKT1S1, ALKBH5, AMPD2, ANAPC1, ANAPC2, ANAPC4, ANKRD17, ANKRD26, ANKS1A, ANLN, ANP32A, ANP32B, AP3B1, AP3D1, APC, APIP, APTX, ARAF, ARFGAP1, ARFGEF2, ARGLU1, ARHGAP1, ARHGAP12, ARHGAP18, ARHGAP21, ARHGAP35, ARHGEF11, ARHGEF16, ARHGEF17, ARHGEF2, ARID1A, ARID4B, ASPH, ATAD1, ATAD5, ATP11A, ATP11C, ATP2B1, ATP6V0A2, ATP7A, ATRX, ATXN2, ATXN2L, BABAM1, BAG3, BAP1, BAZ1A, BAZ1B, BAZ2A, BBX, BCKDK, BCL7C, BCLAF1, BICD2, BIN1, BIRC6, BLOC1S3, BMP2K, BMS1, BOD1L1, BPTF, BRAF, BRAP, BRD1, BRD2, BRD4, BRD9, BSG, BUD13, BYSL, BZW2, C19orf33, C1orf35, C5AR1, CACTIN, CAD, CAMK2G, CANX, CAP2, CARD14, CARHSP1, CASKIN2, CAV1, CBX3, CBX5, CCAR1, CCAR2, CCDC137, CCDC6, CCDC86, CCDC88A, CCDC97, CCNH, CCNK, CCNL1, CCPG1, CCT2, CD2AP, CDC23, CDC42BPB, CDC42EP1, CDC42EP4, CDC5L, CDC6, CDK1, CDK12, CDK13, CDK7, CDK9, CDKN2AIP, CDYL, CENPC, CENPF, CEP131, CEP170, CEP350, CEP55, CERS2, CFL1, CGN, CHAF1A, CHAF1B, CHAMP1, CHCHD3, CHD1, CHD2, CHD3, CHD4, CHD7, CHD8, CHEK2, CHERP, CHML, CIRBP, CKAP2, CLASP1, CLASP2, CLCN7, CLINT1, CLIP1, CLK3, CLN3, CMTR1, CNOT12, COBLL1, COG3, COIL, CPD, CPSF2, CPSF7, CRTC3, CSNK1E, CSRP1, CSTF3, CTNNA1, CTNNBL1, CTNND1, CTPS1, CTPS2, CTR9, CTTN, CTTNBP2NL, CUL4B, CUX1, CWC22, CXCR4, CXXC1, DAP, DAXX, DBN1, DBR1, DDB2, DDR2, DDX17, DDX20, DDX21, DDX23, DDX24, DDX39B, DDX3X, DDX41, DDX42, DDX46, DDX50, DDX54, DDX55, DDX59, DEK, DENND4C, DHX16, DHX34, DHX57, DIDO1, DIP2B, DKC1, DLG5, DLGAP5, DMD, DNAJB6, DNAJC1, DNAJC17, DNAJC2, DNAJC6, DNMBP, DNTTIP2, DOCK7, DPYSL2, DROSHA, DSN1, DSP, DST, DTL, DUS3L, DVL2, DYNC1H1, DYNC1LI1, DYRK1A, ECE1, EDC3, EDC4, EEF1B2, EEF1D, EEF2, EEF2K, EGFR, EHBP1L1, EHMT2, EIF1AD, EIF2A, EIF2AK1, EIF2AK3, EIF2S2, EIF3A, EIF3B, EIF3G, EIF3J, EIF4B, EIF4ENIF1, EIF4G1, EIF4G2, EIF5, EIF5B, ELAC2, EMD, EME1, EML3, EML4, EP400, EPB41, EPB41L1, EPB41L2, EPHA2, EPPK1, EPS8L2, ERC1, ERCC6, ERF, ERMP1, ESF1, ESYT2, EZH2, FAF1, FAM177A1, FAM91A1, FARP1, FBXO38, FCHO2, FIP1L1, FKBP15, FLII, FLNA, FMNL1, FMNL2, FNBP1, FNBP1L, FNBP4, FNDC3A, FOSL2, FOXK1, FOXK2, FRYL, FTH1, FTSJ3, FUNDC2, FXR1, FXR2, FYN, FZD6, G3BP1, GABARAPL2, GABPA, GAPVD1, GAS2L1, GATAD2A, GATAD2B, GBF1, GCFC2, GFPT1, GFPT2, GIGYF2, GIT1, GIT2, GLYR1, GMDS, GNAS, GNL1, GOLGA1, GOLGA3, GOLGA4, GPALPP1, GPAM, GPATCH4, GPATCH8, GPHN, GPN1, GPS1, GRAMD1A, GRIPAP1, GRWD1, GSE1, GTF2F1, GTF2F2, GTF2I, GTF3A, GTF3C1, GTF3C2, GTPBP1, GTPBP4, GYS1, HACD3, HDAC1, HDAC2, HDGF, HDLBP, HECTD1, HELLS, HERC1, HERC2, HEXIM1, HIRIP3, HLTF, HMGA1, HMGCS1, HMGN1, HNRNPA1, HNRNPA2B1, HNRNPA3, HNRNPC, HNRNPD, HNRNPH1, HNRNPK, HNRNPL, HNRNPM, HNRNPU, HNRNPUL2, HSF1, HSP90AA1, HSP90AB1, HSPB1, HTATSF1, HTT, HUWE1, IBTK, ICE1, IFI16, IFRD2, IGF2BP2, IGF2BP3, IGF2R, IL1RAP, IL6ST, ILF3, INCENP, INF2, ING5, INTS10, INTS3, IRF2BP2, IRF2BPL, IRS2, ISCU, ITPR1, ITPR3, IVNS1ABP, IWS1, JADE3, JMJD1C, JMY, JPH1, JUNB, JUND, KAT5, KAT7, KCMF1, KCTD15, KDM1A, KDM2A, KDM3B, KHDRBS1, KIAA0319L, KIAA1143, KIAA1671, KIDINS220, KIF1C, KIF21A, KIF23, KIF4A, KLC2, KLHDC4, KMT2A, KNOP1, KPNA3, KRI1, KTN1, L3MBTL2, LARP1, LARP4B, LARP7, LASP1, LBR, LEMD2, LEMD3, LEO1, LGALSL, LIG1, LIMA1, LIMCH1, LLGL2, LMBRD2, LMNA, LMNB1, LMNB2, LMO7, LRRC47, LRRFIP1, LRRFIP2, LRWD1, LSM11, LSM14A, LSR, LTV1, LUC7L, LUC7L2, LUC7L3, LYAR, LYSMD2, MAGEA1, MAGED2, MAP1S, MAP2K2, MAP3K2, MAP4, MAP4K4, MAP7, MAP7D1, MAPK1, MAPK14, MAPK3, MAPRE1, MARK2, MATR3, MCM2, MCM3, MCM3AP, MCM4, MCTP2, MDC1, MED1, MED14, MEF2D, MEPCE, MET, MFAP1, MFF, MICAL3, MICALL1, MID1, MIEF1, MIER1, MISP, MKI67, MLH1, MLLT1, MLLT3, MON1B, MORC2, MPHOSPH10, MPHOSPH6, MPHOSPH8, MSH6, MST1R, MTA2, MTDH, MTFR1, MTM1, MTMR1, MTMR2, MTRR, MYBBP1A, MYCBP2, MYH10, MYH9, MYO18A, MYO1C, MYO1E, MYPN, NAA10, NAA15, NAB2, NAP1L4, NAV1, NBAS, NBR1, NCAPG, NCAPH, NCBP1, NCBP3, NCK1, NCOA4, NCOA5, NCOA7, NCOR1, NCOR2, NDC1, NDRG1, NDRG3, NEDD4L, NEK7, NELFE, NFATC2IP, NFIA, NFIC, NFRKB, NGRN, NHERF1, NHS, NHSL1, NIFK, NIPBL, NKAP, NKRF, NKTR, NMD3, NMNAT1, NMT1, NOC2L, NOL8, NOLC1, NOM1, NOP14, NOP2, NOP56, NOP58, NOS1AP, NOSIP, NOTCH2, NPM1, NPR3, NRDC, NSMCE4A, NSRP1, NSUN2, NUCKS1, NUCLEOLIN, NUDC, NUFIP2, NUMA1, NUMB, NUP107, NUP133, NUP153, NUP160, NUP188, NUP205, NUP210, NUP214, NUP35, NUP93, NUP98, NVL, OGFR, OSBP, OSBPL11, OSBPL1A, OSBPL3, OSBPL8, OSTF1, OTUD7B, OXSR1, PA2G4, PACS1, PACSIN2, PACSIN3, PAK2, PAK4, PALLD, PALM, PALM2AKAP2, PAPOLA, PARD3, PARG, PARN, PARVA, PAXBP1, PBRM1, PBXIP1, PCBP1, PCBP2, PCDH1, PCDH17, PCF11, PCIF1, PCM1, PCNA, PCYT1A, PDAP1, PDCD11, PDCD4, PDE3A, PDE4D, PDHA1, PDLIM5, PDS5B, PDXDC1, PDZD8, PFKFB2, PGM1, PGRMC1, PHC3, PHF10, PHF14, PHF3, PHF6, PHIP, PHKA2, PHLDB1, PHLDB2, PI4K2A, PI4KB, PIK3C2A, PKM, PKN2, PKP2, PKP3, PKP4, PLA2G4A, PLCL2, PLEC, PML, PNISR, PNN, PNPLA6, PODXL, POLA1, POLA2, POLD3, POLR1A, POLR1D, POLR1F, POLR2A, POLR3C, POLR3E, POM121C, PPAN, PPFIA1, PPFIBP1, PPHLN1, PPID, PPIG, PPIL4, PPIP5K2, PPP1R12A, PPP1R18, PPP1R2, PPP1R7, PPP2R5D, PPP2R5E, PPP6R3, PRCC, PRKAA1, PRKAR1B, PRKAR2A, PRKCD, PRKRA, PROSER2, PRP4K, PRPF3, PRPF31, PRPF38A, PRPF38B, PRPF40A, PRPF6, PRPSAP2, PRRC2A, PRRC2B, PRRC2C, PSEN1, PSIP1, PSMA3, PSMA5, PSMF1, PTBP1, PTBP3, PTDSS1, PTGES3, PTK2, PTMA, PTMS, PTPN1, PTPN12, PTPN2, PTPRF, PVR, PWP1, RAB11FIP1, RAB42, RAB8A, RAB9A, RABEP1, RABGAP1, RABGEF1, RACGAP1, RAD18, RAD23B, RAD54L2, RAD9A, RAI14, RALGAPA1, RALGPS2, RALY, RANBP10, RANBP2, RANBP3, RANBP9, RANGAP1, RAPH1, RAVER1, RB1CC1, RBBP6, RBBP7, RBM10, RBM12, RBM12B, RBM14, RBM15, RBM15B, RBM17, RBM25, RBM26, RBM33, RBM34, RBM39, RBM5, RBM6, RBM8A, RBMX, RBSN, RCC1, RCC2, RCOR3, RECQL5, REPS1, RFC1, RHBDF2, RIC8A, RIC8B, RICTOR, RIF1, RIOK1, RIOK2, RNF113A, RNF169, RNF20, ROCK1, ROCK2, RPA1, RPL15, RPL18A, RPL22L1, RPL23A, RPL27A, RPL30, RPL37, RPLP0, RPLP2, RPRD2, RPS2, RPS27, RPS28, RPS29, RPS6, RPS6KA1, RPS6KA3, RPS6KA4, RPS6KB1, RPS7, RPS9, RPTOR, RRAGC, RREB1, RRP15, RRP1B, RRP8, RRP9, RSF1, RSL1D1, RSRC1, RSRC2, RTF1, RTN4, SACK1D, SACK1H, SAFB, SAMHD1, SAP30BP, SART3, SBNO1, SCAF1, SCAF11, SCAMP3, SCAP, SCML2, SCRIB, SDAD1, SDE2, SEC16A, SEC61B, SEC62, SENP3, SENP6, SERBP1, SERINC1, SETD1A, SETD2, SETX, SF1, SF3A1, SF3A3, SF3B1, SF3B2, SFSWAP, SGTA, SH2D4A, SH3GL1, SH3PXD2A, SHC1, SHCBP1, SHTN1, SIPA1, SIPA1L2, SIRT1, SLC12A4, SLC16A3, SLC16A6, SLC20A1, SLC25A46, SLC26A6, SLC38A1, SLC38A2, SLC39A10, SLC39A6, SLC39A7, SLC4A2, SLC4A7, SLC7A6OS, SLCO4A1, SLK, SLTM, SMAD5, SMARCA2, SMARCA4, SMARCAD1, SMARCC1, SMARCC2, SMC3, SMC4, SMG1, SMIM13, SND1, SNIP1, SNRNP200, SNRNP70, SNTB1, SNTB2, SNW1, SNX8, SON, SORBS2, SORBS3, SP100, SPAG9, SPATS2, SPDL1, SPECC1, SPECC1L, SPEN, SPIRE1, SPTBN1, SQSTM1, SREK1, SRGAP2, SRP72, SRPK1, SRPK2, SRRM1, SRRM2, SRRT, SRSF1, SRSF10, SRSF11, SRSF2, SRSF4, SRSF6, SRSF7, SRSF8, SRSF9, SSB, SSR3, SSRP1, STAG2, STAU2, STIM1, STIP1, STK10, STK11IP, STK26, STMN1, STRAP, STT3B, STX12, STX4, STX7, SUDS3, SUFU, SUN2, SUPT6H, SURF2, SUZ12, SVIL, SYAP1, SYDE1, SYMPK, SYNE2, SYNGR2, SYNPO, SYNRG, TACC2, TAF15, TAF2, TAF6L, TANC2, TAOK3, TAX1BP1, TBC1D10B, TBC1D4, TCF20, TCOF1, TCP1, TELO2, TEX2, TEX264, TFG, TFIP11, TFRC, TGOLN2, THOC2, THOC5, THRAP3, THUMPD1, TIMELESS, TJP1, TJP2, TJP3, TLE3, TMEM11, TMEM192, TMEM201, TMEM209, TMEM230, TMEM245, TMF1, TMPO, TNIP1, TNS3, TOMM70, TOP2A, TOP2B, TOPBP1, TOR1AIP1, TOX4, TP53BP1, TPD52L2, TPR, TPX2, TRA2A, TRA2B, TRAF2, TRAF7, TRIM24, TRIM28, TRIM33, TRIM56, TRIP10, TRIP12, TSC2, TSR3, TSSC4, TTC28, TTC4, TTF1, TTLL12, TXLNA, U2AF2, UBA1, UBAP2L, UBE2O, UBE2Z, UBR4, UBR5, UBTF, UBXN7, UCK2, UFL1, UHRF1, UIMC1, UNK, UPF1, UPF3B, USP10, USP15, USP24, USP32, USP34, USP36, USP39, USP47, USP8, USP9X, UTP14A, UTP18, UTP3, VAMP4, VANGL1, VCL, VCPIP1, VIM, VPS13C, VPS13D, VPS50, WAC, WAPL, WBP11, WBP4, WDHD1, WDR33, WDR43, WDR44, WDR55, WDR75, WEE1, WIZ, WNK1, WRAP53, WTAP, WWOX, WWP2, XPC, XPO6, XPR1, XRCC1, XRCC4, XRN2, YBX1, YBX3, YEATS2, YLPM1, YTHDC1, YTHDC2, ZBTB21, ZC3H11A, ZC3H13, ZC3H15, ZC3H18, ZC3H4, ZC3H7B, ZC3H8, ZC3HAV1, ZC3HC1, ZDHHC5, ZFAND3, ZFC3H1, ZFR, ZFYVE19, ZKSCAN8, ZMYM4, ZMYND11, ZMYND8, ZNF106, ZNF318, ZNF638, ZNF687, ZNF740, ZNF768, ZNF800, ZNHIT6, ZRANB2, ZZEF1

Column: 41589_2022_1062_MOESM5_ESM.xlsx-psite_classification-Kinase
Caption: had higher solubility than the unmodified protein (Fig. 2e and Supplementary Data 3 and **4**)  Classification of phosphosites based on solubility and the RNA-bound fraction
Genes (70): AKT1, AKT2, ATR, AURKA, AURKB, CAMK2A, CAMK2B, CAMK4, CDC7, CDK1, CDK2, CDK4, CDK5, CDK7, CDK9, CHEK1, CLK1, CSNK1A1, CSNK1D, CSNK2A1, CSNK2A2, DYRK1A, DYRK2, EEF2K, ERBB2, GRK6, GSK3A, GSK3B, GTF2F1, MAP3K8, MAPK1, MAPK11, MAPK13, MAPK14, MAPK3, MAPK8, MARK2, MTOR, NEK2, NEK9, PAK1, PAK4, PDK1, PDK2, PDK3, PDK4, PDPK1, PIM1, PKMYT1, PLK1, PLK2, PLK3, PRKAA1, PRKACA, PRKCA, PRKCB, PRKCD, PRKCI, PRKD1, PRKD2, PRKDC, RIPK3, RPS6KA1, RPS6KA3, RPS6KB1, SGK1, SRC, SRPK1, UHMK1, WEE1

Column: 41589_2022_1062_MOESM7_ESM.xlsx-NPM1_interactors-gene_name; 41589_2022_1062_MOESM26_ESM.xlsx-ED_Fig_8D-E-gene_name
Caption: > 2, adjusted P value < 0.1; Extended Data Fig. 8d and Supplementary Data **6**  NPM1 interactors
Genes (98): ALYREF, ANXA2, C19orf53, CKAP4, DDX21, DDX3X, DDX5, DHX9, DSG1, DSP, EEF2, EIF2S1, GAPDH, H1-4, H4C1, HNRNPA1, HNRNPA2B1, HNRNPC, HNRNPM, HNRNPU, HSP90AB1, HSPA5, HSPA8, HSPB1, ILF3, JUP, LRRC59, NPM1, NUCLEOLIN, OASL, PARK7, PKM, PPIA, PRDX1, PRPF19, RPL10, RPL10A, RPL11, RPL12, RPL13, RPL13A, RPL14, RPL15, RPL18, RPL18A, RPL21, RPL23A, RPL24, RPL27, RPL27A, RPL28, RPL29, RPL3, RPL30, RPL31, RPL32, RPL35A, RPL36, RPL38, RPL4, RPL5, RPL6, RPL7, RPL7A, RPL8, RPL9, RPLP0, RPLP2, RPS11, RPS12, RPS13, RPS14, RPS15A, RPS16, RPS18, RPS19, RPS2, RPS20, RPS23, RPS24, RPS25, RPS26, RPS28, RPS3, RPS3A, RPS4X, RPS5, RPS6, RPS7, RPS8, RPS9, RRBP1, SLC25A5, SRP14, SRP9, TXN, VIM, ZC3HAV1

Column: 41589_2022_1062_MOESM7_ESM.xlsx-NPM1_mutants_associations-gene_name
Caption: > 2, adjusted P value < 0.1; Extended Data Fig. 8d and Supplementary Data **6**  NPM1 interactors
Genes (163): ALYREF, ANXA2, ARG1, ATAD3A, AZGP1, BASP1, C19orf53, CAPRIN1, CASP14, CKAP4, DDX21, DDX3X, DDX5, DHX9, DSC1, DSG1, DSP, EEF1G, EEF2, EIF2S1, EIF2S2, EIF2S3, EIF4A1, ENO1, EPRS1, FABP5, FARSB, FASN, FAU, FUS, G3BP1, GAPDH, H1-4, H1-5, H4C1, HNRNPA1, HNRNPA2B1, HNRNPC, HNRNPL, HNRNPM, HNRNPU, HPRT1, HSP90AB1, HSPA5, HSPA8, HSPA9, HSPB1, HSPD1, ILF2, ILF3, JUP, KPRP, LDHA, LMNA, LRRC59, LYZ, MIF, MYH9, NAP1L1, NPM1, NPM3, NUCLEOLIN, OASL, PARK7, PDCD6, PIP, PKM, PPIA, PPIB, PRDX1, PRMT1, PRPF19, PSME1, PTBP1, RALA, RAN, RBMX, RPL10, RPL10A, RPL11, RPL12, RPL13, RPL13A, RPL14, RPL15, RPL18, RPL18A, RPL19, RPL21, RPL22, RPL23, RPL23A, RPL24, RPL27, RPL27A, RPL28, RPL29, RPL3, RPL30, RPL31, RPL32, RPL34, RPL35, RPL35A, RPL36, RPL37, RPL37A, RPL38, RPL4, RPL5, RPL6, RPL7, RPL7A, RPL8, RPL9, RPLP0, RPLP1, RPLP2, RPS10, RPS11, RPS12, RPS13, RPS14, RPS15A, RPS16, RPS17, RPS18, RPS19, RPS2, RPS20, RPS23, RPS24, RPS25, RPS26, RPS27, RPS27A, RPS28, RPS3, RPS3A, RPS4X, RPS5, RPS6, RPS7, RPS8, RPS9, RPSA, RRBP1, RSL1D1, SERBP1, SERPINB12, SLC25A5, SRP14, SRP9, SRSF3, TBL2, TOP1, TUBB, TXN, VDAC1, VIM, XRCC6, YBX1, ZC3HAV1

Column: 41589_2022_1062_MOESM26_ESM.xlsx-ED_Fig_8F-gene_name
Genes (49): FAU, NPM1, NPM3, NUCLEOLIN, RPL10, RPL10A, RPL11, RPL12, RPL13, RPL13A, RPL14, RPL15, RPL18, RPL18A, RPL21, RPL22, RPL23A, RPL24, RPL27, RPL27A, RPL28, RPL29, RPL3, RPL30, RPL31, RPL32, RPL35, RPL35A, RPL36, RPL4, RPL5, RPL6, RPL7, RPL7A, RPL8, RPL9, RPLP0, RPLP1, RPLP2, RPS11, RPS13, RPS15A, RPS23, RPS24, RPS26, RPS4X, RPS6, RPS8, SRP14

Column: 41589_2022_1062_MOESM16_ESM.xlsx-Fig_6D-gene_name
Genes (48): FAU, NPM3, NUCLEOLIN, RPL10, RPL10A, RPL11, RPL12, RPL13, RPL13A, RPL14, RPL15, RPL18, RPL18A, RPL21, RPL22, RPL23A, RPL24, RPL27, RPL27A, RPL28, RPL29, RPL3, RPL30, RPL31, RPL32, RPL35, RPL35A, RPL36, RPL4, RPL5, RPL6, RPL7, RPL7A, RPL8, RPL9, RPLP0, RPLP1, RPLP2, RPS11, RPS13, RPS15A, RPS23, RPS24, RPS26, RPS4X, RPS6, RPS8, SRP14

Column: 41589_2022_1062_MOESM22_ESM.xlsx-ED_Fig_4D-Unnamed_0
Genes (8): CDK2, CSNK1E, GSK3B, MAPK3, MAPK8, MAPK9, PLK1, PRKCD
